Paper: PMC11460480
Source: Rummagene, which extracts columns of genes from supplementary tables. Genes are given as human symbols even where the study used another organism, and not in the table's order.

Column: mmc4.pdf-0-Unnamed_14
Genes (5): CD248 SERPINH1 MRC1 CD14 VIM

Column: mmc4.pdf-1-Unnamed_32
Genes (6): CD14 MRC1 VIM CD248 S100A4 SERPINH1
